Paper: PMC10769453 (part 2 of 2)
Gene lists read by software from the paper's tables and supplementary files (Rummagene). Names were converted to human gene symbols, whatever the organism studied; row order is not kept.

Column: media-5.xlsx-PHG_F_AD_vs_CT_MSBB-2000-2023_QIAGEN_All_rights_reserved
Genes (1147): TGFBR2, RNF146, RAB1A, TRAF3, IRF7, NFIC, SRC, TNF, SDC2, S1PR4, NR4A1, CCL11, MBD3, MRTFA, IRF1, RUNX1, PKD1, NCOR1, CDK9, SENP3, TNC, CMTM3, PTEN, NDRG1, IRF5, DRD2, FOS, ZC3H12A, ATF1, STRA8, GAPDH, ANGPT2, SMC1B, KDM1A, CTSG, HIC1, CCL5, NME3, VEGFA, OTX2, RPS6, PBX3, YY1, CLEC10A, TARDBP, CEACAM1, GNA12, RCHY1, SORL1, POU2F2, BTRC, MASTL, TFEB, RHOA, ADCYAP1, STEAP3, LAMP2, ERG, TP73, CLEC2D, KAT5, TGM2, FANCC, MAP2K4, SMCHD1, IFIH1, SP1, PAK1, USP19, GSN, UBQLN1, NANOG, CCNK, SH3BP2, USP22, MTOR, TLR9, ALB, GFI1, AP3B1, PHF21A, LMNB1, KDM3A, CD14, ZNF24, SOX30, GAN, CFLAR, CBX5, TOB1, CD276, FKBP10, PRKCQ, ZBTB10, TRIM24, MAP2K6, CADM1, HADH, ID2, ANKRD1, EGR2, FOXC1, UPF2, TCF3, ACAT1, STK4, TH, GNA11, SP110, EXT1, MFAP5, ASXL1, BMP4, EZH2, IKZF2, FEV, GABRG2, MKNK1, CCN2, GPR174, BRD1, FOXC2, ST8SIA2, CHI3L1, ADCY1, GNB5, EGF, DDIT3, GAL3ST1, EPO, CIP2A, GABARAPL2, ETV3, BRD2, SRSF6, TCF7, ARNT2, WT1, SAMSN1, GNB1, EHMT1, TCF7L2, BACH1, HNF4A, NRXN1, MYCL, SV2A, FOXO1, SLC22A5, PIWIL4, ETV4, PPOX, KSR1, PPP1R1B, CAMK4, NGEF, CALCR, MAPK8, ATM, KLF11, CCAR2, USP46, UBE2V1, MMP9, ADORA2A, ASCL1, PRL, AQP1, HNF4G, IL5, WBP2, EFNA1, IL1R1, SGK1, IGSF11, LONP1, SETDB1, SFN, PROCR, GLI2, TLR3, SUCNR1, ETV7, INSR, EGFR, VGLL3, COL4A3, MUC16, SPRY2, CD40, EXOSC3, PF4, GATA6, SCGN, ACSL4, YTHDF1, PLA2G2A, SMARCE1, HMG20A, STAT4, NFKB1, TERT, SNCA, HOXA10, CLOCK, NLRC5, PKNOX2, AIM2, APC, RAD51, ZBED2, SFTPA1, AIMP2, CLN3, S100A8, GABARAP, HOMER2, RNASEH2B, NCOA2, TAFAZZIN, BHLHE40, ANXA7, MCU, PDGFC, IL15, USP3, SPTBN1, SNAI1, GAB2, CD40LG, ETV6, LAMA4, FLCN, ATF4, GATA1, MAPK1, UPF1, CHUK, PARG, HGF, MYRF, MMP1, CDKN1B, DDR2, ACKR2, MTF2, IPO9, CDKN2B, OXT, CLIC4, IRGM, TIA1, FOXA1, ALDH1A2, NFE2L2, ZNF768, TRPS1, IL17A, ZBTB48, IL4R, PCBP2, ZBTB7B, GPX1, TCOF1, FOXP3, ANGPTL8, TGFA, TNFAIP2, BMP10, NLRX1, SCGB3A2, DSCAM, GALNS, LSP1, PAX6, HAS2, TOR1A, CAV1, LCMT1, PIM2, TWF1, STING1, IFNA14, NEUROG1, PLA2R1, CLPB, INPP4B, LIN28B, MYO6, DLL4, KMT2A, GBX2, ATG7, EGR3, RNF5, CEBPD, ESR1, ERBB2, TGFB1I1, AMH, PTH, CHRNA9, EDNRA, IHH, ICMT, AKT3, POGLUT2, IRF4, NR5A2, PRRX1, MFAP4, ELOVL3, PCYT1A, CBL, UBE4B, CUL4B, TLR4, MME, GNA15, ERBB4, MEF2D, MAP2K7, MDM4, TGFB3, SERPINF1, FFAR3, CITED2, RXFP2, FMR1, WNT5A, ERBB3, NFYB, MYL2, DAG1, ZNF521, BAZ2A, PIAS1, BRD7, NPC1, SRSF1, LOXL2, DOCK8, IKBKB, FOXL2, TLX1, SMAD7, IKZF1, DRP2, GNL3, GLI3, PSMB9, MBIP, BDNF, SLC30A5, CSF3, RPSA, HOXD13, IMMT, IFITM3, GABRA1, ARHGEF28, TWIST1, USP18, SHOX, VHL, SVIL, SP6, KLHL40, RANBP2, KAT2A, KCNK9, LAMTOR5, NSF, TSPYL5, KRT19, PTN, BPIFB1, CPT1B, RTN4, SIGLEC8, NCAM1, THPO, TNFRSF8, NGF, TP63, AMBRA1, NUPR1, TRAF3IP2, ABCB4, KDM3B, SSTR2, GH2, UBE3A, NTF3, FGF2, AHI1, HOXB13, BMI1, NKX2-3, SOCS1, REST, ID4, GMNN, SAFB2, WNT1, CXCL12, FAS, PMP22, BHLHA15, ACVR1C, CASP1, BEX2, PDLIM2, HBEGF, PUM1, ESR2, SETBP1, MTM1, IL27, YARS2, PTGES, HEXIM1, MAP3K14, PRKG2, IL4, SYVN1, SMARCB1, CNTF, CREBBP, DICER1, LEF1, RANBP3L, VEGFC, MYC, PDCL, GSDMB, CIC, ZBTB18, SCGB1A1, BRAP, EFNB1, MBTD1, UBR2, MBOAT7, TUT1, KCNJ2, GLI1, MAP3K10, CCND1, PNPT1, SIRT1, HAX1, RHO, POSTN, PTP4A1, MRGPRX3, QKI, ETV5, TRAPPC1, SLC15A4, AGT, CEBPB, VCP, KPNA2, E2F1, ABL1, NDUFA13, ADAM10, SPI1, PRMT5, HK2, HDAC5, ITGA6, CTBP1, FST, AZGP1, FDFT1, SELPLG, TSPO, RAB4A, PRKAA2, PURA, BRCA1, IRS1, IRF2, IFNA2, FKRP, S100A4, NEUROG2, NR2E1, PHF5A, NGFR, STX3, F2R, PRDM1, NFATC2, ZDHHC2, GRIN1, FHIT, ECSIT, ZNF217, NPFF, NRG1, IFI16, CD5, E2F3, MET, SMAD3, STK26, SF3B4, PPM1D, SEMA7A, IL2, CCR2, CX3CR1, RAI14, PDCD10, SF3B1, AR, MELK, FSCN1, SIX2, XDH, HIF1A, KLF6, USF2, RFXAP, CD209, DNMT3B, PSEN2, MAPT, BID, AGTRAP, ANGPT1, ERCC4, MTA1, ACLY, TPPP2, PRDM16, ZUP1, NHERF1, CAV3, NRL, MED1, TAF9, PGR, CHD8, FTO, RNF181, ADAR, PRKAG3, TCF20, PIP5K1A, DLG4, MAGI1, CLPP, TNK1, SMARCA5, TSC1, ADRB2, PDK1, CADM4, PAX7, NPM1, DENR, CCBE1, AKAP13, AGA, PPP3CA, FOXO4, SSTR3, DSCAML1, PTGS2, IRF3, SHC1, DCN, BTK, STK11, ITGA5, TNFSF11, STK24, RFX3, PSEN1, IL1RN, PLK1, DLX1, ETS1, CNR1, TFEC, IL6, PTF1A, BCL2, RAC2, RNF34, SOX7, PPARGC1A, ZFP36L2, ISG15, IL21, CDK6, LACTB, RGS4, DPH5, SYK, OMA1, TIMP2, ESRRA, NDRG3, LMX1A, YTHDC2, STAT6, CA9, COPS5, EPAS1, NBEAL2, RETNLB, PTPN6, MYD88, SOX2, COL5A1, KRIT1, MNX1, KDM5B, RANBP9, SMAD2, HDAC6, BCOR, TRIM54, USP8, SPIB, NR1H3, IFNAR2, ILK, C9orf72, ITPR2, DLC1, FLT1, RBM5, CNOT7, RELA, FGF8, RNF31, YBX1, BTNL2, GDNF, LLGL2, TRAP1, SP3, HRAS, SUZ12, FAT1, CAB39L, FGF10, MBNL3, EOMES, HNRNPA2B1, BMP7, CSNK2A1, PLCG1, PFDN6, APP, MRTFB, SLC30A7, SMC1A, SLITRK5, BCL11A, GRK5, RAD21L1, SLC2A3, SERPINA6, RBBP5, TET2, IGF2, WNT5B, POLR2M, ESRRG, ALX3, CTBP2, CYLD, GLIS1, EBI3, RC3H1, CDC20, ARHGDIG, IFNAR1, SRF, IFNB1, NR3C2, ZC4H2, TYROBP, AKT1, TOPBP1, ULK4, VEGFB, IL32, ABCB6, STAT1, MLXIP, PRKAR1A, UCP1, HSF2, GPX8, LRIG1, PDX1, PREX1, KRAS, SS18, PML, UBAP1, SNRPB, FN1, NRAS, ID3, HDAC3, SPRY1, SOX4, TIMP4, MEIS1, EHD1, PRMT1, MITF, LHX1, DKK1, CCND3, IREB2, LYN, KLF15, SF3A3, GRIN2A, BMP2, HNRNPH1, TBX21, PAFAH1B1, RBM38, RILP, IL1A, MAPK3, F2RL1, SNX6, TSC2, IFRD1, TGFB2, CAPN6, SOX1, IKBKG, NOTCH3, HMGA1, SPP1, CD274, PTK2, F3, DCLK1, NPR1, RND3, USF1, NEDD4, EFNA2, CLU, BRD4, AREG, MECOM, JUNB, PRKAA1, ADAMTS5, WWTR1, BCL2L1, LRP1, EIF6, H2BC17, FAM120B, RET, NME1, ATXN1, CCNG1, JAK1, MYOC, PLK2, RUNX3, IRF8, SPARC, PLAG1, MAVS, ING1, GRIN3A, TFAP4, CCN5, ETS2, STAT5A, CDK2AP1, YTHDF2, TRIB1, SMAD4, GLIS2, CX3CL1, SENP8, IGF1, SLC30A3, PRKCG, SIM1, CD9, EDN1, YAP1, IFNL3, EP300, KDM5A, SIN3B, MMP12, SCN1B, TMBIM6, PIK3R1, RC3H2, ENO1, FBXO44, VCAN, PPP5C, FBXW7, THBS4, TOX, FBN1, BANF1, HEMK2, HOXA9, CPE, TCF4, MBD4, CYP2J2, UQCC3, TEAD4, GLB1, BNIP3L, MGA, CR1L, PSMB11, SYT11, CD44, E2F7, IFNA4, STARD5, ZEB1, PTPRR, PLA2G6, FGFR3, CHD7, AHR, SOD1, RYR1, BRAF, ACOX1, PLK4, AXIN1, DIAPH1, HDAC4, HIVEP1, IPMK, MDK, EPN3, MUC1, PLN, ECM1, NOTCH2, MECP2, ASXL2, DMD, ITGAV, NRG2, IL13, CHMP2B, HNRNPK, JAK2, CTNNB1, COLQ, STK38L, CASZ1, TIMP3, GABARAPL1, GAD1, FIGLA, FGFR1, CDH2, SMO, SPDEF, PAK2, GSTO1, NSD2, GDF2, USP1, CDX1, FAM168A, NDRG4, RIGI, RPS6KA5, ELK1, DSP, OGA, KITLG, CLEC4A, FOXO3, BAHCC1, TGFB1, RAD51C, TEAD1, WWC1, DYRK1B, UHRF2, POU4F1, STAT3, CSF1R, MYCN, CBX7, NFKB2, ITGB1, RASSF1, KLF3, RHOJ, RAMP3, ASPM, S100A9, TAGLN3, CNOT6, COL18A1, ELAVL1, NEDD9, JUN, GNAS, SMARCA4, CREB1, SOCS3, FOXQ1, IGF2BP1, NONO, RNF187, METTL3, GFAP, CSF1, IL22, SERPINE1, LRP1B, F2, CYP27B1, MAPK14, HSF1, MGAT3, CDK19, PLG, CNGA2, ONECUT1, ADAMTSL2, MAFA, CCN1, RFXANK, UCHL1, ADAM15, SMYD3, TRRAP, TNFRSF10A, ZNF652, CGA, NFAT5, PRKCD, F7, HELLS, OGT, ATN1, CHRM1, MAX, ITGA11, PGAM2, TICAM1, STAT5B, STAG3, GAST, SASH1, GRN, HDAC8, LRRFIP2, LMNA, RB1, EGLN2, SAMHD1, SHANK3, BLM, TLN2, RICTOR, RBPJ, GCK, CHIT1, ESYT3, RPA1, TLX3, MFSD2A, IGF2BP2, OSM, TREX1, NKX2-1, STX18, ATP2B2, IRS2, DNMT3A, NR3C1, C5, TLR7, PLD2, MAOA, CNOT6L, CDC7, RAF1, TPPP3, PDPK1, PLAUR, OLIG2, NOSTRIN, ITCH, CD28, DGCR8, GH1, DYSF, CD38, SOX9, UBQLN2, SATB1, FZR1, SOD2, PIAS2, NFKBIA, PARP9, SIN3A, IL1B, TSHZ3, PRAME, TP53, HEY1, HDAC1, NOTCH1, LIMS2, OTUB1, ITGA3, IFNG, CDKN1A, LIPE, PAX3, GRM5, RPL10, CYP19A1, TLE3, WNT3A, PPARGC1B, PENK, TNFSF13B, NPC1L1, SH3GL1, TRIM21, DPYSL2, EPHB4, SOX10, IGF1R, ROCK1, UBR1, ETV1, COMMD1, MAD2L1, C1QA, LIMS1, LDB1, PRNP, EIF2AK2, ACTL6A, ALKBH5, FABP3, HSP90AA1, POLR3G, PIM1, SBDS, IFNL1, GADD45B, SFPQ, SMYD1, OVOL2, CSF2, CYSLTR1, STUB1, RASSF6, ITGB8, CDK4, PAF1, UBA1, AGO3, ROR1, RIPK2, HTT, IRF9, CDCA2, ADAM17, TAL1, HAVCR1, RAPGEF1, TLN1, RBCK1, CDKN2A, EGR1, PNKD, SALL4, CD24, RNASEH2A, RBM20, ADGRE2, KMT2D, RCE1, MAP2K1, CYP46A1, HRG, SCN1A, HMGXB4, ARID1A, NRF1, RRP15, FMN2, NFU1, SRPK3, CST5, FOSB, CCL20, JAG1, USP2, RAC1, SMAD1, NSUN6, ROCK2, ALCAM, CREB3L3, RARA, MBD2, CIITA, NAMPT, HYAL1, BCL6, LMO2, HOXC6, DDX5, APOE, DHX9, BIRC3, SAFB, STAG2, PTGES3, LDHB, TFRC, MACROH2A1

Column: media-5.xlsx-PHG_M_AD_vs_CT_MSBB-2000-2023_QIAGEN_All_rights_reserved
Genes (1725): MYOC, NOTCH4, IL3, IFNA4, DTX1, OSMR, YAP1, ITGAM, MED30, ZNF652, CTSB, POSTN, CNR1, ESRRG, PAK2, NANOG, SMPD3, SLC15A4, SBDS, MEX3A, STX18, TRAF3, THAP11, HLX, PAX7, POU2F1, COP1, NFKBIA, RAC2, SRGAP1, TEAD2, LEF1, HSD11B1, BRD4, ALCAM, GNA14, BCL2L11, RBFOX1, KPNA2, SEMA3D, PDX1, CD209, NLRX1, TGFBR2, MAPKAPK2, NFKB2, GATA1, EIF2B5, ATF6, ARID1A, NPPC, SPZ1, HNRNPL, SETBP1, NCOA3, GATA4, GPS2, RB1, TRPA1, HIF1A, IL6R, EPAS1, CREB3L3, LMNB1, NCOA1, KLF14, EPHA2, PTBP1, TAFAZZIN, HES3, CD36, TSHZ3, LDHB, IL13, CACYBP, IGFBP1, ACKR3, CLDN5, UGCG, MDM4, PRKN, USP18, KCNK2, NFKB1, USP50, AGER, PFN1, TGM2, CHRNA9, IRGM, ALOX15, BIRC5, SPRED2, RAI14, FOXA1, JAK2, PPDPF, RAB3B, MYB, SOX3, MAP3K1, CREBBP, AGT, BARD1, CASZ1, SASH1, RSL1D1, MRTFA, CCL20, IDO1, HOXD10, IL22, DNMT3A, PPARGC1B, VEGFA, IDE, PLAG1, HDAC3, CDK19, DMD, PDCD10, COL5A1, NR2E1, PLN, PLA2R1, SNAI2, PLCG2, VIP, BSCL2, IFNB1, FOXP3, CDX2, IGF2, CTSG, KIT, MMP9, PDGFB, HDAC11, VEGFB, CCL11, PRKCG, NEUROG2, ACKR1, CR1L, PRKD1, CANX, MIA, NFIX, CD38, ITGA6, ITGB8, FSTL1, IGBP1, VCAN, DCN, LILRB1, ARID3A, NFE2L1, CYP2E1, ANO1, AKT1, OTUB1, MEIS1, NUPR1, NKX2-1, EDN3, MPO, WFS1, SAMSN1, CDCP1, RPS6, TP73, TREX1, NTRK2, GFER, CEBPE, TNFRSF1B, PPM1D, ALX3, GRM2, CCR8, SELP, SRF, TRAF2, HAVCR2, EGLN1, OMA1, CGA, GNA15, DAB2IP, IRF9, NPHS2, SNRPB, MAPK8, MAP2K1, VGLL4, ACSL4, KRT5, TGFB2, MAP3K5, TH, FASN, PREX1, SPDEF, SURF1, NDRG1, PDPK1, EDNRA, COL18A1, TREM2, PRKAA1, FGF7, XDH, STRA8, ALDH1A2, CYBA, PTPRJ, THY1, IRS1, RBM3, TNFRSF8, APOA1, ITCH, DOCK8, ESR2, S1PR2, CNOT12, ATP2A2, C3AR1, GTF2IRD1, PNKD, CD47, MGA, ACOD1, CAPN6, SYK, FLT3, TOR1A, IRF2BP2, AHR, MME, ADGRE2, RNF181, PRDX4, HOXA4, WT1, MCF2L, CACNA1C, SMPD1, DIRAS2, GNAS, CLIC4, SUMO3, MFAP4, PTPN11, CTBP2, PDK1, KLF6, SNIP1, PELP1, CHADL, ZFPM1, F2R, UBR5, CLUH, SP2, SMAD3, NCOA2, BCL2, DHX36, NME3, CLCN3, MAPT, TNFAIP2, IGF1R, LAPTM4B, C5, HEXIM1, ALKBH5, LIPE, GNAQ, FZD8, COL6A1, MET, IL10RA, WBP2, MCF2, COL1A2, SCN1A, CAPN3, STAT4, CRTC3, TCF12, NF1, PFKFB3, MPRIP, AP3B1, MSC, EBI3, PORCN, FOXL2, SPNS2, BDNF, ERBB3, BTNL2, CCAR2, TNFAIP3, OSM, FGF1, HDAC5, RIPK2, SMAD1, KLF2, CBL, NBEAL2, ERBB2, NGLY1, RCOR1, SP1, LAMP2, ESRRA, USP1, CEMIP, IFNG, ROCK1, SCGB3A2, PTGS2, PRKCB, STAR, BMPR1A, TGFB1I1, FOSB, DAXX, PGK1, EPO, ICMT, EGFR, SLC39A4, LEP, ACTN4, EZH2, S100B, SVIL, SNCA, MGAT1, MORC2, UPF2, FBXW7, NOG, RAD21L1, ZHX2, CEBPD, STEAP3, SIX1, EPM2A, MTA3, DGAT2, ZBTB16, TFRC, RBM5, HECTD2, TRRAP, MYT1, DNAJB6, H2BC17, RALA, ZNF746, ASXL2, STAT1, SPP1, HAVCR1, PLAA, HSPB2, SCUBE3, IFNK, TNFSF13B, SLC2A1, SKIL, MDC1, NEIL2, LCMT1, KDM3B, PINK1, DHX9, ELL2, EPHB6, RPS7, SNRNP70, SSTR2, DPYSL2, USP3, TWIST2, ANGPT1, KMT2D, LIN28A, PROC, HMGXB4, IL32, JUN, F2, LYL1, NRG1, NFE2L2, HNRNPU, GBX2, HDAC6, ZMAT3, GPR174, IL17F, AIM2, PDGFC, SIRT3, ESR1, PIEZO1, SIN3A, SERPINA3, CAV1, SSBP1, IL21, RNF34, RND3, FOXC1, HTT, SRSF6, CYP1B1, WWTR1, OTX2, FOXO4, NGEF, RANBP10, PSMD14, TEAD3, PROCR, ACOX1, PRMT5, KEAP1, CLOCK, PSME3, AXIN1, NPFF, NIBAN2, ADA, LTBP1, NEUROG3, RAF1, RPL10, PDGFA, H2AX, FOXC2, HTR6, CEBPA, IGF2BP3, NONO, SUZ12, HNRNPK, KCNJ10, CHI3L1, PLAC8, CLEC4A, ELF3, TIMP4, TBX5, PKD1, VBP1, SMARCE1, MAPK3, RB1CC1, CNOT7, GATA3, USP7, CCL2, BMP7, RIPPLY2, CBX5, DLL4, CIRBP, MFSD2A, CCL1, PAF1, LAMC2, CTSS, CNTF, GNA12, TIMP3, PRPF19, ASCL1, CD5, SORL1, RNASEH2B, COLQ, UCP1, TAGLN3, PTTG1, IL38, BTRC, SERPINB7, YTHDF2, EIF2AK3, ADAM9, OSCAR, STAT5B, MTO1, KLF4, ADIPOR1, CYP2J2, RFX5, GRIN1, PEX5, STS, PFDN5, CAT, MAP3K14, TRIM24, NRAS, CLEC11A, ACTR2, ANGPT2, MDK, NPC1, BRMS1, MKNK2, PTN, CAB39L, BANP, SAMM50, MYOF, SLC6A3, CCR5, IRF4, HOXD13, ARID2, CDK2AP1, ITGA11, SAR1B, PIWIL4, KLF5, SF3B4, HSPG2, MELK, PTGES, GAL3ST1, MAP2K6, HNF1B, GLUL, LOXL2, GPR37L1, OLR1, ATP2B2, SF3B1, EOMES, APP, GPBAR1, GNAI2, ADIPOQ, RFFL, VNN1, CASP8AP2, SIX2, KLF10, SOX4, MTDH, BMP6, COX6A2, HLA-G, CRYAB, STK26, TLX1, MED1, METTL3, XBP1, CMTM3, CSF1R, GDF15, HPX, ALK, DPH5, AKR1B1, NPM1, DACT1, CCN5, BRD1, SMC1A, IRF1, ZGPAT, ING1, HSPB8, INSIG1, S100A8, RFXAP, RRAS2, LAMC3, RC3H2, CD2, PARP9, ARHGAP31, CREB1, BCL2L1, ATP6V1C2, TFAP4, RXRA, MYL2, FKBP10, FOXO1, KLF3, ARNT2, MDM2, FMR1, TICAM1, DSCAML1, STIP1, CTPS1, HSF1, CCL5, SERPINA6, ADORA2A, SKP2, SOX1, CIP2A, VSNL1, ABCB4, FKRP, CARD9, VASP, IL10, GPR34, MALT1, NFATC2, PIAS1, HGF, MEF2D, LGALS3, TFEB, SHC1, CXCL8, CXCL12, KLHL40, ADAMTS18, IGFBP5, BCL6, FAM117B, TET2, MYO6, LTBR, EIF6, TSPO, RUNX1, SLC45A2, PIK3CB, SLC9A1, SEMA7A, TSC1, BCOR, MAP2K4, SS18, SREBF1, MNT, KDR, NEDD9, NREP, LMNA, CD81, IL6, TPM1, NFYA, MLXIPL, THBS1, BCLAF1, SUPT16H, THPO, POLR2M, ARNT, MAPK1, RBM17, EBF1, TRIB1, S1PR4, CHMP2B, HEMK2, DKK3, FGR, ZNRF3, GSN, SNX17, PRKCA, FGF21, MAOA, SELPLG, TRIB2, KLHL42, IRF2, ACHE, MSTN, DGCR8, PRNP, IL33, ESRP1, PPRC1, EEF2K, UBQLN2, APOC3, VEGFD, WASF1, TBK1, MASTL, ZNF32, MYD88, FOXM1, NOTCH3, ELOVL5, GATA2, ISG15, QKI, ALOX5, DVL3, MUC1, CDKN1C, PAK1, NR0B2, ASPM, ANXA7, RBPJ, CNTNAP4, RDH16, MSX2, IL15, RRAD, HNF4G, ARHGAP21, SHH, ABL1, PPARGC1A, RGS4, SETDB1, ELOVL3, MTUS1, RHOA, BHLHE40, TNFRSF1A, SQSTM1, NFATC1, IFNAR1, ZNF106, RETN, SRA1, HNF1A, RNMT, ID2, KAT2A, ADAM17, PRKG1, SMAD2, PPP2R1A, HBEGF, RASSF1, SALL4, MMP11, SOCS3, FEN1, RNASEH2A, NEK2, A2M, RICTOR, VCP, APC, CDC7, IPMK, MAP3K8, STAG2, P2RY2, PTPRE, SP6, TEAD1, S100A9, IP6K2, STARD5, CALR, JAG2, PRKDC, MAFB, CSF3R, TCF7, ONECUT1, PRKCQ, ABCD2, MLH1, LPXN, ZNF335, NME1, RAD51, LDHA, PRL, P2RY13, PLK4, PTCD1, RHO, OLFM2, ADAMTSL2, CD28, ADAM10, STK38L, FGF2, ZNF451, PAFAH1B1, PLG, PYCR1, KAT2B, VIM, TXN, ZAP70, HOXB13, NDUFA13, PIK3CG, SH3BP2, KRAS, NKX2-3, CD9, FAT1, NAE1, FFAR3, RBM4, HTATIP2, NOTCH1, BBS4, TAF9, LLGL2, TOP1MT, TSC2, SGPP2, FLT1, RELB, SFRP1, SFRP4, DKK1, CD44, USP2, KIF2C, RNF111, SPRY1, PARP1, CSF3, FOXO3, SP3, NEUROD1, CRP, REL, MGMT, MTA1, RTN4, PRELP, ANXA1, VTN, RBP4, ATN1, ERBB4, ZFP36, NOP58, APLP2, UBE3A, ATF1, FBXL16, NR1H4, RBX1, MSR1, CHUK, NRG2, FES, JMJD6, NOX1, LOXL1, RYR1, ETV6, DAG1, CDKN2B, EGLN3, GDF11, DPP10, NFKBIB, TP53INP1, CYP19A1, MECP2, NR1H3, FGF10, PSMD4, HDAC8, PCLAF, ITSN1, CLDN1, ZC3H11A, PTPN1, BMPR2, RORC, EGF, USP9X, WDR82, SOX9, SIM1, LAMB2, RBCK1, IGFBP2, PIK3R1, ZFP36L2, ACAT1, SMARCD3, BRCA1, GAB2, FAS, ELAVL1, SLC12A6, ITIH1, IGSF11, CERS4, GATA6, TLN1, ZBTB18, MN1, BNIP3L, SULF2, DDR1, TRIM2, TMPRSS4, BRD2, ATP2B4, AREG, USF1, HSPA9, HRG, MRTFB, HYAL1, TLR4, KCNMA1, SFN, REST, PURA, HOXB8, TAL1, KDM1A, HOXB5, SRSF3, COL1A1, MAT2B, BTK, STING1, MS4A1, MAP2K7, CALCA, ACVR1C, TRIM37, TCF7L2, PIK3R2, CYP1A1, MIF, PALMD, RAD21, CSF1, NSUN6, SDC2, PAX6, PPM1A, CST5, REN, NEU1, ISLR, EEIG1, SIAH1, TIA1, CXXC4, MAP3K12, PTPN6, GFAP, TWF1, PFDN2, RETNLB, CITED2, FGFR4, CHD1L, LIMS1, DIDO1, HOXA3, APOE, FST, PES1, PRRX1, HSF2, PARK7, E2F4, PHF21A, LONP1, FHL2, PLK1, INS, PLA2G6, PXDN, PRKAR1A, NTF3, MMP1, CYGB, EPOR, TIMP1, IL7, CSTB, PRKCD, WIF1, PRKCZ, MBNL3, TFAM, ST8SIA1, SDCBP, ACO1, CA9, NET1, CDH1, TRAF3IP2, SMO, NPR1, CCR1, ATF4, FMN2, CCND1, IL1A, ASAH1, ACVRL1, TNFAIP8, STXBP1, NCOR2, NF2, SOX2, ADAR, GABPA, PKNOX2, ETV1, PHLPP2, GRN, TWIST1, MYOCD, NR3C2, PECAM1, AADAC, FGF3, FLT3LG, GLIS2, HIVEP1, EGR2, DYNC1H1, MYBL2, EHD1, ETV7, TSLP, CD40, APLN, FTO, GPR4, IFNW1, NAB2, SOCS1, MFSD8, CASP4, RIGI, NFU1, NAMPT, BRD7, TRAF6, HDAC1, MBIP, TUBG1, PTF1A, NFYB, SCGB1A1, PCDH10, HSPA4, ZNF507, VDAC1, AKT3, SMARCA4, VHL, HMGA1, PTK2, SETD2, LMO2, LEPR, IL6ST, FN1, LIN28B, GAPDH, RAC1, BMPER, UBE2D3, WNT3A, RGS20, JUND, IGF1, FBXO44, EN2, EXT1, HIC1, CYRIA, ACLY, NSRP1, OGT, TP53, CDKN2A, SRC, NMNAT1, KLF15, CXCR4, TUBB1, KAT7, SLC52A1, PPP1R13L, EPHB4, MAGI1, PNPT1, KDM5A, GLI3, FBXO32, CCR2, USP8, IL17A, ID1, LCP2, SAPCD2, CCN4, MST1R, NDRG4, CTLA4, IFNA2, TLR7, TCF4, GJA1, SOD2, DOHH, MBD4, EP300, IRF3, IL4, GLB1, MAFA, CYP2C9, ERG, RRP15, GNA13, KLK10, MZF1, NSF, ZNF148, PML, ST8SIA2, SMARCC1, IFNE, OGA, CNOT6, CLDN2, TMBIM1, MRGPRX3, ETS2, IL1RN, GLI1, GDF2, SOCS2, GRK5, DLX1, CCNE1, SAFB, SENP3, ROBO3, IL27, SOD1, STX2, NRP1, DYRK1B, RTN2, FAM3B, TRIM28, S100A4, SMAD5, ANTXR2, KRIT1, CFHR3, CPT1B, STIM1, CCDC12, TRPV1, CFB, PSMD10, TNRC6A, ETV4, SIGLEC8, XIAP, TARDBP, IL1B, TXNIP, TYRO3, NOSTRIN, RPS6KB1, PTEN, MUC16, MYOD1, SRD5A2, TERT, CLPP, YARS2, RANBP9, LCN2, ROCK2, NR4A1, AR, SPIB, DDX5, DCLK1, TGFBR1, TYROBP, VDR, UBA1, GAN, NOS2, TBXT, BCAT1, BMI1, NGFR, SUB1, PPARG, AGTR2, SUCNR1, SMARCB1, BDKRB2, IRS2, FASLG, MYCBP2, FEV, KAT5, GH1, MAPK14, HIF3A, COL4A3, LAMA4, RUVBL2, NCF1, TMEM165, IL2, C1QA, LIF, BID, ADGRL2, FERMT2, ILF3, ARRB1, SCGN, TAF4, TP63, ETV3, CDX1, SMARCA5, GSE1, FSHB, PTGER4, PSEN2, TNFRSF11A, NOD1, FGF8, CHD8, PF4, PSMB11, RUNX3, ITGB1, SOX11, SOAT1, ILK, ROR2, CDK9, CYBB, CLPB, PDLIM2, STAG3, IMMT, TRPV4, FZD7, KL, GPX1, EIF4E, ZNF503, SMAD6, HRAS, FGFR2, STAT5A, ITGB3, SENP8, RPTOR, SPRY2, IHH, CDH3, GCG, THRA, METTL1, HEPH, MYCN, KLF11, UCHL1, TLN2, EWSR1, NCF2, TRIM3, LRRFIP2, ABCB6, INSR, BACH1, MBD2, JAG1, CDK4, FGFR1, GSDMB, DSCAM, PCYT1A, F3, NR5A2, CIITA, SENP1, STAT3, AKT2, ACE2, TNFRSF17, E2F1, DDIT3, KDM3A, ETS1, EIF2S1, PLAT, ITGA3, IKBKB, TEAD4, IGF2BP1, NEUROG1, MOS, KIF23, ZBTB7A, RELA, RNASE2, SLC30A3, ATF2, HMG20A, SATB1, SPINT2, DLL1, TRAP1, FSCN1, PTPN3, PKM, AGO3, SMARCA2, SNAI1, ATG5, FOXF1, SF3A3, IRF7, ISL1, CYRIB, IKZF3, FKBP5, RAB4A, CD3E, SATB2, TLR9, DRD2, SPHK1, GPNMB, CTNNB1, WNT1, SLC2A3, IRF8, SIAH2, TCF3, NRF1, ADAM12, ATG7, SPARC, KIF1B, IKBKG, CX3CR1, GRM5, SMC1B, FUS, BSG, ZEB2, TAF4B, FOS, NR3C1, CCN2, SPHK2, TSC22D3, CAMP, HOXA9, ZDHHC2, KCNJ2, PHACTR1, SP110, STAT6, INHA, SPI1, BRAF, API5, TNFRSF11B, PRKAG3, FAAH, PRKAA2, IREB2, POLR2A, LDB1, SLC29A1, BIRC3, MTLN, KITLG, WNT5A, FGF18, DSP, HOXC6, IL12B, ID3, MCTS1, PARPBP, PAX3, MAVS, FBP1, NT5E, EDN1, TRAF5, RC3H1, MAPK11, CYP1A2, TAB1, PLK2, RXRB, CASP3, POU5F1, ADIPOR2, IL18, FANCD2, POU2F2, KCNQ2, PBX1, IL7R, PSEN1, ECSIT, HNRNPA2B1, FREM1, MEOX2, CEBPB, DGKZ, MYRF, PGRMC2, SUMO2, PNPLA2, BMP2, SCAP, SGCA, SPOCK2, STUB1, CCN1, DYSF, DTNA, TCL1A, FLCN, DDR2, IFITM3, STK11, HDAC4, TNFSF11, S100A6, CD40LG, CDKN1A, STK4, PHLPP1, ZYX, GNB1, SMAD7, RRP1B, MRAS, EMP2, MMP12, CLEC1B, SYVN1, CX3CL1, NDRG3, NSD2, PIK3CA, EEF1A2, ATXN3, SMAD4, CSF2, NOCT, SNX27, SERPINF1, YY1, ETV5, HEY1, RUNX2, CTNNAL1, TGFB3, GAST, CDKN1B, TYK2, TRPS1, HOXB9, LSP1, IL12A, HNRNPF, SACK1A, CUL4B, KDM4D, NR4A3, SIX5, ZEB1, ZBTB10, PPOX, NLRP3, LCK, NFAT5, HOXD3, G3BP1, RCE1, MYO1B, B4GALNT1, FOXG1, OVOL2, CHIT1, SSTR3, ROR1, TOMM20, OXT, KLK6, MMP7, SMYD1, MECOM, CBX7, RFXANK, TLR3, FOXA2, GNG2, ITPR2, PLAUR, MTOR, RNF187, INHBA, PLD1, UQCC3, BPIFB1, HMGB1, BCL6B, SHOX, PRAME, RHOB, MBD3, FMO3, MYC, WNT4, TREM1, AGTR1, SIRT1, BANF1, RNF5, CHRM4, CD274, TGFB1, FRS2, NEK6, FLNA, SAV1, BMP10, GLIS1, CD24, EHMT1, CAVIN1, COPS4, CCNK, HAX1, AMBRA1, HOXA10, DKK2, AGAP2, ARHGDIG, MACROH2A1, IFNAR2, DNAJC3, NOX4, SAR1A, KLHL21, TRIM33, LASP1, LARP1, TUBB4A, SMURF2, PHLDA1, BMAL1, CBFB, ATM, RET, ITGA5, JUNB, DDB1, PHB1, PTP4A1, LIMS2, MSI2, PAX5, IL5, PRDM1, LACTB, TNFSF12, PITX2, CDH13, TLE3, POU2AF1, CNGA2, HNF4A, BEX2, CYSLTR1, CDC42, TFEC, IDH1, ADM, CYP27B1, ADAMTS5, EGR1, ZNF217, FGF9, IKZF1, NQO2, DICER1, FZR1, TNF, LDLR, PDGFRB, NGF, TLX3, IL11, PGR, ACTL6A, CEACAM1, C3, FANCC, NFIC, CXCR3, EGR3, PPM1B, DLC1, GFI1, NEDD4, VAMP3, PPP1R1B, DDX19B, ADCYAP1, NRP2, SNF8, CASR, ITGA2, MITF, ABCC1, POLR3G, LTA, NCSTN, RGS2, RBM20, JAK1, IBSP, HK2, ZBTB48, RARA, THBS4, ID4, DNAH8, PPP3CA, PUM1, ENG, ITGAV, DNMT3B, RELN, CCBE1, CTBP1, USF2, DKC1, ING2, AQP4, RLIM, CAPN2, ANGPTL4, PTH, JAM3, ITGB6, CDH11, YBX1, AIP, NQO1, PTHLH, DNM1, ATP8A2, TNFSF14, MKNK1, LPL, MAP4K4, PLAU, CHKB, IQGAP1, HMOX1, VPS26A, PBX3, IFNL1, OSTM1, PCBP2, SLC22A5, CDK6, IFNL3, C5AR1, GMNN, TCF20, NOTCH2, PPP5C, SETD1A, SV2A, GRIN3A, TGFA, ZC3H12A, LRP1, BMP4, FBN1, USP22, PRKD3, MCU, SERPINE1
